Paper: PMC12749419 (part 2 of 2)
Gene lists read by software from the paper's tables and supplementary files (Rummagene). Names were converted to human gene symbols, whatever the organism studied; row order is not kept.

Column: 41598_2025_28826_MOESM3_ESM.xlsx-RFT_iBody3_triplicate-Genes
Genes (2189): EGFR FOXRED1 PSMD1 CSNK2A2 GRSF1 FASTKD5 FLOT2 GATAD2B PSMB8 MRPL49 SNRPF PDIA6 MRPL53 GLOD4 DOCK7 MALSU1 AKAP13 TLE3 CSTF1 PLXNB2 SLC30A7 POLD2 WDR6 PDE4DIP DTX3L RABGAP1 PARP9 DCK NUP85 MPST GLS GRPEL1 ISCU MLEC MAP2 TIPRL RPS27 CPSF3 SLC2A1 MRPL45 LONP1 PIPOX NAGA PPP6R2 RAB33B NAGK EXOC1 CSNK2B S100A13 RTN3 TAB1 SARS2 PSMD9 EXOC2 SNRPB2 AARS2 PEBP1 TGM1 TRAPPC2L STUB1 EFCAB5 RPL8 QKI CCDC180 SNX2 HNRNPA0 DNAJA3 ARF6 KRT14 CD276 PDXK NDE1 JUP KRT5 GPD1L RPL3 IGSF8 MRPL12 PRKAG1 RAE1 SRRM2 CNN2 KPNA2 ERAL1 DNAAF5 PTK2 GLUD1 VPS51 NUDC IFT70A VCP COX17 HNRNPF TUT4 MAPK9 PYGL ENO1 RRAS2 GRN NES PFAS ERI1 MRPL37 UXT KGD4 SSU72 FTH1 MED21 TUBG1 HAUS3 NXN NELFCD PRKAA1 MAN2B1 SKIC8 DNAJB1 SERPINB7 NUDT5 CALML5 CKB TRAPPC1 CAPRIN1 CD9 HK1 VPS39 BZW1 PYCR1 GNA11 FLG2 RNMT DERPC AK6 KNTC1 PCBP2 TFG SEH1L COPRS RPL18 CD320 GBA1 MCM5 EDEM3 MRPS7 ASNS SMARCC2 AIMP2 POLR1C PFDN4 RPL34 ALDH1A3 ACAT1 SIAE ASMTL HNRNPL MIEF1 REXO2 ETFB BABAM2 OLA1 RPL28 ADGRE5 DOHH EIF5 DMAC2L CROCC IVD RPL10A SPDL1 DGLUCY LORICRIN DSC1 FAM120A BCKDHA P4HA2 IDH3A CAD CKAP5 GIT2 STK39 CTPS1 MRPL11 WDR11 CYB5R3 NHLRC2 CNOT3 RAB3GAP2 PTMS KRT17 TF C8orf82 MRPS25 RRM1 PDCD10 CIRBP MYO1B PSMA2 RFC5 LACTB2 CIAO1 POF1B ABI2 UBL4A PHKG2 BAG6 VPS16 MRPS33 CD99L2 ANP32A DYNLT1 GCSH ALDH4A1 ARMC1 RACK1 ERH PAICS NUDT3 COPG2 RCN1 TRADD FH NRAS RBM4 POLR2E GNAI3 IMMT SET RELA ACSL3 GRIPAP1 PDCD6 TPD52L2 XPOT RPS2 TOR1AIP1 MBOAT7 UBR4 CAPN2 FASTKD4 TNS3 ATPAF2 TRIM27 ACOT13 DDX39A EIF2S3 SUCLA2 TGFBRAP1 CSE1L FHL1 CPOX RPS8 RABEP1 VWDE LARS1 TUBA4A CRKL TARDBP EIF4G1 PPA1 GSTK1 MTAP HAUS2 ECHDC1 CAST STAT1 PSMA4 S100A10 DHX32 THBS1 PFN2 PGK1 EIF3G COPE NUP43 GAA HNRNPUL2 TXLNA SNRPD3 LARS2 HACL1 TNPO2 MRPL10 PAXX PHGDH ISOC1 HBB DLD DNAJC7 ARL2 UGGT2 SRSF7 MVP LIN7C CRYZ MAT2A COPS6 PDE12 EIF3A KRT78 PYCR2 CTSH HPS6 NAP1L4 GNPDA1 TUBB AMPD2 PRKACA MRPS10 DDB1 AP3B1 RTN4IP1 ACADSB DDOST NDUFS1 DYNLL1 TXNDC9 OGFR NDUFA5 METAP1D PSMD10 KATNAL1 BAG2 PM20D2 PSMD11 TSFM FLNA RPS19 RRBP1 TMEM165 CYP27A1 ITGA6 YBX3 TIMP2 RANBP9 PANK4 PCBP1 HIBCH ARPC4 EXOSC4 FUBP3 DDX5 SF3B6 P3H1 YWHAB TPR NCEH1 PPP3CA PPA2 PSME1 TTC28 USP7 HEXA RAB7A COL4A2 BPIFA1 GLA GNA13 RPL7A RPLP1 FARS2 POLR2C MRPL3 NCSTN VAPB COPS7A CD44 LYPLAL1 BCHE TFB1M RAB3GAP1 ABCA2 MRPL43 ANXA5 NUP160 EZR KIF5B EPDR1 NADSYN1 LDLR RPL27 PSMD6 VPS26A TMEM167A RABEP2 SLC25A33 CLIC4 SKIC3 SLC16A1 PSMC1 EIF5A RBMS3 NFU1 RPS14 DPYSL2 MACROD1 IL1RAP MRC2 HNRNPLL ESYT2 ACAA1 PCNA C17orf75 PPP4R1 KNSTRN NCAPG CUL7 CCS CHCHD4 AK3 ACSF3 SPC24 PSMB7 POLD1 KRT80 TRAPPC5 SPTAN1 CYFIP1 SERBP1 PEX5 ALDOA RANBP1 TUBB6 PRAF2 PPP1CA VPS18 RB1CC1 DBN1 HDAC1 COLGALT2 TPM1 KIF7 PRAMEF12 SHTN1 PDHX RPLP2 SNX5 CUL9 EIF3H GM2A CKAP4 VDAC2 HAUS8 NIPSNAP3A ANP32B CCT4 SNRNP200 PODXL ITIH2 RPL11 HNRNPC RPS7 SLC1A5 SEC23B ABCF3 TARS2 ACACA CNOT9 ATP6V1C1 THY1 RCC2 MCM7 SRI PDCL LMAN2 SKP1 COMMD5 SMC4 HADHB PRDX1 RAB5A RAB11B APMAP GOLGA2 CDK5 RAB32 MRPS9 NSF RPS4X MYH9 CROT HTATSF1 PPIB DYNC1LI2 GFM1 CLCC1 RTRAF HPSE2 MSN ATP5PO BCAP31 HINT1 SACM1L EIF2AK2 CAMK2G NONO PSMC3 AK2 STOML2 CASP14 SNX27 GOLGA4 ACAD11 TMLHE HSPB1 IARS2 LRPPRC QARS1 FAAP100 RPL9 KRT10 NUP54 EXOSC2 NT5DC3 NUBP2 PSAP KRT19 SYNE2 PIK3C3 CNP ELP5 RTCA ACOT8 ARHGEF6 DARS2 MRPS26 UBE2D3 ATP5ME NDUFV2 SF3B4 ADK HLA-B AARS1 SF3A1 ARL3 CCT2 RPA1 TLN1 PIK3R4 TUBB2A SEC22B AP2M1 CD81 CGNL1 AKR1B1 ALYREF TK2 DRG1 ROCK2 VPS25 GLRX5 TALDO1 YBX1 BLVRA ILF2 MAP4 AP2A1 RAVER1 CD70 AP3S1 GNPAT PFDN6 PSMD13 STRN4 UGDH FOLH1 TECR HAUS6 ADO SRSF1 RHEB ATXN10 PRPS1 CTSL MDH1 EXOC8 RARS1 PRKRA EPM2AIP1 FILIP1L PIK3R1 ELP2 MON2 PHKA2 NRDC SUCLG2 ILF3 GPS1 EIF4E GCN1 TRAP1 PPM1G FKBP2 FUCA1 MRPL28 CSNK2A1 RPL24 FTSJ1 IQGAP1 ACAP2 RPL23 SEC11A FARSB YARS1 MRPL1 DECR2 WDR47 PPP1CB SEC61B DDX6 SLC25A6 BRCA1 COQ5 DKK3 CAPS CLIP2 IPO7 SLC25A3 GSTP1 PSMB1 RBBP7 SPC25 OXSR1 DOCK10 MRPL4 LMNB2 TNC ENAH BANF1 PDRG1 PIK3R2 SSR1 GRB2 GID8 RPN2 DCAF7 FARSA NUP155 LYZ IL13RA2 COPS4 RPS10 GGH TRNT1 MRPS22 SNRPD2 CPA4 UPF1 LYRM7 ECM1 PCYOX1 MMAB PDPR RPL6 TRIM65 NDUFAF4 COMMD2 DSC3 MXRA7 RPS23 EIF4G2 VAT1 GLYR1 HK2 SRM TIMM8A MRPL46 CCN2 PPAT CCDC47 RBM8A ACP2 ANKS1A GARS1 CDC34 MRPS28 SCPEP1 ARG1 PRKAB1 PPP6R1 MTHFD1 PFKL MRPS31 CACNA1A PLBD1 KIF13B CSK EEF1G N4BP1 BLMH SEC31A RPS12 S100A11 PTPN12 DIABLO SUCLG1 PDF THOP1 HAUS1 TUBB8 FKBP1A SYNM PTGR3 PSMC6 KRT31 MRPS17 NUP205 NNMT RPL7 MAD2L1 COPG1 YPEL5 TOR1AIP2 CD59 MTPN INTS10 RPS28 KRT6B ERP29 BZW2 UBA6 UCK2 EMD SHMT1 NPM1 OXNAD1 RABGGTB DNAJB11 C11orf68 DNPEP AP3S2 CNOT12 TSN S100A6 PPP4C COPZ1 GNAI2 PPT1 PFDN1 COG2 MAD1L1 ATP5MG BCAM TLE5 GSR ARHGDIA DPYSL3 EEA1 MAP3K5 KDM5B UQCRFS1 VDAC1 MMUT TPP1 ZNRD2 H4C1 IBA57 DBNL YWHAZ CDH13 MMP14 VAPA KLC2 ACTN4 SUB1 HRNR VPS35 JCHAIN GPT2 CLNS1A ARF5 FEN1 DHX30 ATP6V1B2 NUCLEOLIN ARL8B HSPA9 NDUFS3 PIK3CA MGME1 HSPD1 EEF1A2 YWHAG PSMC5 NT5DC2 RPS11 USP9X ARPC5L VPS4A RPS6KA4 HADH NASP LSM14A BCAS2 GNB1 RPL4 RUFY1 BRCC3 BCL10 LRRC59 RPS15A CUL3 LASP1 GSN THG1L HSD17B12 RPL19 GCDH GRPEL2 RHOG RBM17 LDAH RPL15 FLG PSMD2 SNX1 NIT1 DCXR CLTB PDE1C TBL1XR1 RPA2 DMKN VPS33A CMC4 LSM8 PHKB CDH4 SEC23IP PGRMC1 PYCR3 OTUB1 TFRC DUS2 MPRIP RNPEP UBA1 ACOX1 ACAA2 GALK1 SESTD1 WDR5 CNOT2 COG8 NFIX CSDE1 BDH1 CPNE1 CD58 CTSC VARS1 NCCRP1 UACA POLE NEXN CRBN IPO9 EXOSC6 SLC3A2 DMBT1 RPL30 KHDRBS1 EXOSC8 SLC44A2 RARS2 HEXB IFT52 CCDC6 GRB10 PIN1 NDC80 TRAPPC9 PSPH TMED9 MIPEP GSPT1 SEC23A RAD23B GGCT XRCC5 FCSK RPS3 TXNDC12 PPP6R3 LDHB CCT7 GSTM3 CIAPIN1 VPS13C WDR26 ACADVL TPM4 NEK9 COMT BICD1 NDRG3 COG7 CACYBP ARHGAP1 TUFM PTPRJ TUBGCP2 GPHN CYTH3 PAAF1 PNPT1 PSME2 CAPZB APEH EIF4A3 NUP210 ETF1 TAOK1 ATL3 MRPL23 ALDH9A1 IKBKB SEPTIN11 FUS KPNA3 RPL23A ZW10 NCAPD2 TIMM44 ATP5F1A PRKDC FAH PDK2 PSMB6 DSTN KEAP1 SMC2 SAR1A PFKP PSMD4 COL6A1 AAMP COQ8A S100A14 S100A9 HSP90AB1 RPL12 MARCKS GNB1L EIF3B PARK7 MT-CO2 STRN3 RPLP0 GEMIN5 RPL27A ABHD11 POLR2H GNG7 EIF4A1 TBK1 UQCC1 ELOC POLR2L TLN2 CDC16 CARM1 HLX HNRNPDL CDH2 DNM1L SULT1A2 HSPH1 DLC1 PDP1 KLHL18 TMEM33 HAS1 COL6A2 GART PCID2 SCP2 SSB AXL ACOX3 ELMO2 PGM2L1 TTC1 TANK LNPEP SNU13 NCAM1 MYH10 PSMC2 DGUOK CRYZL1 GNB2 STMN1 PCMT1 RCN2 ATP6V1A DCTPP1 GPX4 DAG1 CLPP HYOU1 EIF3J GPX1 NECTIN2 CSRP1 MRPS18B PKP1 FLNC EIF2AK4 PRKAR2A PROCR ITGAV CUL5 EEF1B2 AASS GNG12 ABI1 LSM3 NUDCD2 PSMB2 GLUL EHD1 SQSTM1 PGLS GLB1 TPI1 ITGB1 ERLIN1 OSBPL3 ACTR1A UBE3C CTSA CSTA IGBP1 KNG1 RPS9 GNS PCYT1A SND1 ATP1A1 CSRP2 POLR1D ISOC2 DHCR24 FHL2 GLIPR2 CTNNB1 RPN1 IPO5 ARMC8 MED4 CST3 DPY30 SLC25A5 RFC2 CORO1B SNX18 SYNCRIP HSP90B1 ARPC5 PCCB SORT1 COQ9 SDF4 ECPAS PSMD3 PDCD5 CAPNS1 OAT RPL18A CALR TRANK1 ASL TKT RPL35A COPS5 CUTA CYCS BCAT1 XPNPEP3 NDRG1 EXOC4 ARL4C COPB2 DUSP3 CPNE3 BUB3 NPEPPS SEPTIN9 RBM7 PLOD1 LSS SOD1 DNAJC10 MRPL50 RAI14 OGA GFAP EEF2 AFG3L2 PHB2 SUOX PSME3 CHCHD3 STRN RSU1 HNRNPA3 IGSF3 ARF4 SKIC2 CAP1 ABCF1 PRPF19 SEPTIN7 DAD1 DBT NUDT4 TRIM16 MSH6 TNPO1 GTF2I SRSF3 CYB5B PURA ACAD10 POLRMT POLE3 FDXR MRPL41 MRPL44 FYCO1 DCD PHF5A TRAPPC11 STT3A FBLIM1 HSPA6 FTL PDIA5 HIBADH SHCBP1 DCTN2 DAZAP1 ARCN1 CNPY2 GYG1 FAM120B KLC1 GPM6A PRMT5 NFIC ACTBL2 HSPA8 S100A8 MYDGF CDC50A MUCL1 RPS6 LRRC40 RAP1GDS1 ATP6V1G1 UQCRC2 CTSD SPARC HPCAL1 KIF11 ADAR AKR7A2 EEF1D PSMD7 LAMP2 G3BP1 ITPR3 LRPAP1 ZWILCH SLC7A5 MTHFD2 DARS1 KATNA1 ITGA3 LAP3 HSPA4 JPT2 PPIC UBE2I MCCC2 PDCD6IP YWHAQ EIF3M NDUFAF3 CTPS2 CARHSP1 MRPL22 KCMF1 WARS1 CNOT1 PSMB5 NUMA1 DCBLD2 NFS1 KLHL13 KTN1 CDC42EP1 MCAM ATAD3A RBBP4 HAUS7 RUFY3 XPO1 AP2A2 ARL6IP5 ELAC2 ALDH1B1 AUH TXNDC5 RPL5 HNRNPH1 CAPN1 NUP93 IDH2 PTK7 MRPS6 PARP1 OGDH EVA1A DNAJC3 DNAJC9 CSTF3 ERGIC1 AFG2A EIF2B3 RANBP2 CSTB S100A16 EIF6 MMS19 LACRT MRPS34 SERPINB12 TRIM32 KRT4 GCAT LSM2 EPHX1 PIP ASPH LAMB2 HDGF EXOC3 RPS25 MED10 KRT16 EIF3E IVNS1ABP TMX1 RPS13 SERPINB8 ESYT1 RPL17 RAB1B TRABD FOCAD PSMA3 STRAP COX7A2 HNRNPA1 COPS3 B2M SLC16A3 FBXO22 MYO18B DDR2 HSD17B4 SPAG5 NAMPT SFPQ RRM2B BOLA2 HECTD3 TTC19 PMPCB CRTAP TMEM205 PECR IDE RBX1 UBE2L3 SDHB NADK2 PLOD3 DPP7 PGRMC2 TRIM28 IKBKG THNSL1 UCHL5 DNASE2 UGGT1 MRPL13 ACP1 GAPVD1 PLBD2 EPRS1 DDX1 KRT13 GET3 RFC4 AGPS ELP6 MRM1 ALDH6A1 DHTKD1 NME1 PKM LNPK CLU AMDHD2 PSMD5 RTN1 SCGB1D2 PNP RUVBL1 NRCAM ANXA6 CCT3 PMPCA LPCAT2 KRT1 FHL3 COPA PAIP1 MYO1C ATXN2L PDK3 RPL22 MARS1 CAND1 TARBP1 MYCBP EHD4 CPQ WDR77 NDUFAB1 PPP1R12A PYGB GADD45GIP1 LIMS1 SOD2 DNAJA1 SBSN SERPINH1 POLG GDI2 CLPX MOXD1 TRAPPC6B DUT C1QBP NUP37 UFC1 DSP SHMT2 TAGLN2 NIPSNAP2 SEPTIN8 NUP133 ACTR3 DYNC1H1 DYNC1I1 NUP107 LSM12 BSG NCBP2 PDIA4 DYNLRB1 SFXN1 VWA8 HNRNPM STK17A RUVBL2 PFN1 ACADS TRMT112 EIF4A2 RDH11 FSD1 WDR35 ARHGEF2 GIT1 PDK1 DNM2 DPYD RO60 HSDL2 MYOF EXOC5 APP UNC45A PSMA1 PRCP FAM91A1 PDCL3 TRIM9 RPL38 ENY2 TMPO TOR1A ERO1A PABPC1 PELO SERPINA12 SUN1 SNX9 FDPS MRPL58 HNRNPA2B1 ACTR2 PTBP1 RBCK1 STAT3 EFEMP1 HSD17B10 ALOX12B EIF3F APOD RPS26 TCP1 SDR9C7 PLAA HTRA2 BRK1 BIRC6 SPTBN1 SEPTIN2 UBE2M DYNC1I2 RAB5C TPBG NAXE BNIP1 PSAT1 SDHA PRMT1 RBM25 HBA1 PDIA3 MACF1 CISD2 SSBP1 SCAMP3 LRCH2 CDK1 PPIA TBCD CLTA NUDCD1 EIF2S1 HAX1 NELFB NUDT21 CARS1 STAU1 AHSG UGP2 PBDC1 VPS8 GFPT1 IL36G NNT GRWD1 RBMX PPP3CB LCN1 GCC2 GNAS VIM DNAJA2 CARS2 CRYBG1 HNRNPH3 POLE4 ACSF2 LMAN1 TOMM34 LRRK1 SF3B2 SLIRP PDLIM4 TOLLIP CEP135 OPA1 TIMM13 PCDHGC3 MT1H AIFM1 ESD ANP32E EIF3C MRPS2 TUBA8 ECI1 FTO ANXA1 MAN2C1 COXFA4 KHSRP PGAM1 CST6 MDH2 NDUFAF5 STMN2 EIF3L CIAO2B EIF3I RHOC SLC7A1 AP3M1 KRT6A KRT15 RPL10 SH3GL1 ABHD10 YARS2 PLEC GSDMA IDH3B SEC61A1 MAPRE1 ATP6V0D1 ALDH16A1 DHX15 PAFAH1B1 SUMF2 CYC1 MOGS AP1G1 ATP6V1E1 BRI3BP AIP TYSND1 KRT23 HNRNPUL1 IFT46 CPSF6 INPP5K HPRT1 P4HB TIMCC PSME4 NUCB2 CAPZA1 PLP2 AZI2 CBR1 UBASH3B ATP6AP1 LAMB1 MKI67 UBXN4 NBAS TRAPPC12 EARS2 LDHA COL1A2 USP10 PLIN3 COMMD7 FASTKD2 CD2BP2 ANKRD28 OXSM PCK2 CPSF1 GRHPR PRDX5 GSTO1 CCAR2 TGM3 HMGCL SEC24C GALE ECH1 EIF2B5 MAPK15 PA2G4 ECHS1 CBX3 IMPDH2 PSMA6 PCBD1 FABP5 SF3A3 SGSH CDC37 NAPG GYS1 P4HA1 MCCC1 IDH3G RAB6A TUBB4A TMX4 CYBC1 NEU1 IMPDH1 PTCD3 ACTL6A ANKFY1 PRPF40A ITPA ERP44 S100P GATB DERA EPS15L1 CORO1C PSMD12 LYPLA1 SPZ1 CCT5 RPS21 MRPL21 YWHAH NARS2 RPL14 RPS18 SPTLC1 COL14A1 GLRX3 NUCB1 KDSR USP28 PPP1CC PDHB CHUK COX5A VCL LGALS7 GOPC IARS1 GSS PPP3R1 DHCR7 SYNGR2 CAMK2D MRPL39 MAPK1 RPL21 SMARCE1 SPRR3 CUL4B NTPCR KBTBD2 USP4 OXCT1 DST GTF3C4 MAIP1 DLAT CLUH RAB2A SSR4 HGH1 TMOD3 BABAM1 LIMA1 LAMTOR1 VPS29 NCBP1 GEMIN4 POTEE RPS6KA1 ACAD9 BCKDHB ANXA2 IDS RAB18 COPS7B CLTC RANGAP1 TM9SF3 TSLIG3B LIN7B ABRAXAS2 GATC EDC4 YWHAE PSMD8 NMT1 CNRIP1 UBXN1 GPAA1 HM13 NAGLU TBCB UBE2V1 RPL13 DAP3 HNRNPU GOT2 COPS8 GMDS HSPB8 ACOT7 CDC42BPB CAPZA2 CCDC93 NCKAP1 LRRC47 MAP3K20 PSMB3 KRT72 TFAM PPIH ROCK1 UQCC2 TRIOBP EIF2S2 PSMA7 ARIH1 DDT KLHL27 GMPPA CALD1 PARVA MTMR6 TRAPPC4 HAUS4 PRDX4 ELOB G6PD LYRM4 RTCB AHNAK WDR91 LAMC1 SLC1A3 NPC2 PRKAR1A LRCH3 PTGES2 GTPBP10 ATG16L1 PSMC4 TPM3 HNRNPD HNRNPK COQ3 COLGALT1 SERPINB3 UTRN FASN MAT2B TPM2 ASAH1 NT5C2 VDAC3 PPP2R2A TNPO3 LANCL2 MYL6 ATP2A2 ELP1 TUBB3 SF3B1 USO1 LSM6 ARPC1A LSM7 GLRX MSH2 WTAP HAL DHX9 PC DCTN1 COG3 UMPS MANF IGF2BP2 U2AF2 RMDN1 PLS3 PSMA5 GBP2 COPS2 COMMD4 AP2S1 WARS2 MCEE ZC3HC1 LTF KIF15 ATP5PD HNRNPAB CHP1 CRACD CCDC22 NSUN4 SLFN5 ASPSCR1 CANX MTDH MALT1 ALDH7A1 TRIO NUP98 XRCC6 EIF3D ALDH3A2 RNF213 REEP5 PARP14 CCT6A LRRFIP1 SYPL1 RECQL SCFD2 KARS1 EEF1E1 PFDN5 DCTN3 RPS20 KBTBD4 PIGR PTMA ATG5 PLPBP AK4 PABPC4 PRDX6 MAP1B MRPS27 AAAS ACAD8 SLC44A1 GALNS RPL13A NRP1 PFDN2 ANXA11 COMMD10 ACO2 TARS1 HDAC6 AZGP1 MRPL14 LGALS3BP IFT22 PALLD GBE1 FKBP4 SRSF9 COA7 CAT COMMD1 TMED1 ELAVL1 DECR1 PML LGALS3 DDX17 MSI2 C4BPA SNAPIN SLC39A10 RTN4 APRT PTGES3 PRDX2 SGPL1 STX12 PPIF GPD2 NPTN TTLL12 UFD1 KANK2 G3BP2 GOT1 QRSL1 GMPPB NDUFS8 FN3KRP CD109 ATP5F1D MRPS23 WDR1 GFUS EXOC7 COPB1 ATP6V1H EIF3K ITGB4 PTPN1 HSPA5 RANBP10 GIGYF2 CENPF HADHA TRIM38 NIBAN1 SCARB2 ARPC3 RTL8C NQO1 MRPL55 RPL31 PSMB4 THOC3 GAPDH FLNB AP2B1 RPS5 COG1 HSP90AA1 ARPC2 AHCY DLST MRPL38 ACTG1 BCKDK HSPE1 CS PBLD ALDH5A1 IPO4 CD151 POFUT2 HOOK3 FKBP9 DSG1 RPS16 PFKM PXDN NLN PHB1 DNAJB6 PTPN11 NME3 PPP2R2D TP53BP1 TRIM25 PLD3 EXOC6B ALDH18A1 CNOT7 SEC13 COX4I1 TUBB2B MTMR9 FKBP10 THADA CFL1 C3 PACSIN2 ARFIP1 HAUS5 ENPP2 ACOT9 ANKRD44 TACO1 TIMM50 LAMP1 PUF60 UCHL1 BAG3 VAC14 SELENOF MRPL24 EPS15 MRPS35 PUS1 ITGB8 PHKA1 ALB STX19 KPLCE RALY MRPL17 HAGH DPYSL4 CTTN RPSA TBC1D5 PTCD1 PPP2CA S100A7 EPHA2 KRT18 DTYMK GANAB TMX3 CAVIN1 RPA3 PTGFRN ELP4 MRPL48 GUSB PEG10 L2HGDH ACLY AIMP1 GPI JUN NUTF2 CSTF2 HDHD5 MECR AGPAT1 COX5B MRPL40 M6PR RAN MRPL19 NME2 ATP6V0A1 PPP2R1A HACD3 NRP2 CDSN ALCAM FUCA2 SERPINB6 SCGB2A1 NDUFAF7 CALU UQCRC1 EIPR1 PAK2 ADSL DDX3X KLC4 IGF2R PEF1 ATP5F1B NHP2 PNPO CAV1 KRT2 EGLN3 NDUFA13 RPL29 TRMT10C PLOD2 TMEM109 ECI2 COG6 CLIC1 IGFBP7 SDC1 PTPRA POLDIP2 AHCYL1 RNASET2 MSRB2 PPP6C KRT77 KRT9 MIA3 LGALS1 USP5 CCT8 LMNA NIBAN2 OGT RPS17 CNN3 ARL1 RPS3A POLR2B ANXA7 CDC42 ACSL4 DYNC1LI1 ATP1B1 RNH1 CFAP44 LMNB1 MATR3 ATP1B3 TRIP13 PGD KIFBP PURB KPNB1 CDC23 PRDX3 ACBD3 HARS2 TIMM8B EIF4B FECH SYNE1 TSG101 LANCL1 NPEPL1 PRC1 KCNAB2 ACTA2 FABP7 EFHD2 COG4 MTHFD1L ACTN1 CPD RPTOR ELP3 XRN2 FAU RPL26 H1-5 SF3B3 CTBP1 HMGB1 SF3B5 SERPINE2 FXR1 PSMD14 FLOT1 ADAM10 AGL CADM1 PAFAH1B3 ZCCHC8 NAP1L1 ZG16B MCM3 NUP88 LAMTOR3 PRKCSH PDHA1 ACP6 PITRM1 ZZEF1 VPS11 COG5 NDUFA10 NIPSNAP1 SAFB ATG7 MAP2K3 EFTUD2 PCCA HLA-A A2ML1 ETHE1 NACA KCTD9 FAHD2A EIF5B SH3GLB1 ETFA RBM14 ZNF207 IFT27 HNRNPR VBP1 DMXL2 SRPRB TRAPPC3 EXOC6 ME2 CTSB SNRPD1 FANCB TUBA1A STIP1 SAMHD1 RCC1 ASCC3 TPP2 COX7C TXN KPRP MRPL18 MOB4 BECN1 LAMTOR5 SNRPA1 APPL1 GMPS ACADM ADSS2 IFT74 UPP1 GSDMD CPT1A IL18 RALYL FLAD1

Column: 41598_2025_28826_MOESM4_ESM.docx-1-Proteins_identified_by_couples_of_PPL_methods
Genes (62): CTNNA1 EPHA3 GLIPR2 SLC38A1 PLP2 SNAP23 CEMIP2 STXBP3 PLPP2 SLC44A1 SCAMP4 CD47 TM9SF2 NUMA1 LRRC8A SORT1 EVA1A ATP11C LIMCH1 EGFR SV2A CHD4 DNAJC5 SLC12A2 SLC7A1 GNAI3 CD59 BSG PTPRJ ITGA5 SLC39A10 SLC6A6 SLC4A7 STEAP3 LNPEP CXADR CKLF CDC50A SLC5A3 ABCC4 SLC1A4 GNA13 GPM6B ATP1B1 SLC39A14 ATP2B1 CAV1 GNG12 SERINC5 SLC16A2 TSPAN9 GGCX ATP1B3 ADAM10 SLC7A11 ATP2B4 NECTIN2 CYBRD1 SYMPK SLC29A1 NPTN EMP3
